Source: Rummagene, which extracts columns of genes from supplementary tables. Genes are given as human symbols even where the study used another organism, and not in the table's order.

Genes (7): ABCA1 LCAT LPL MMAB MVK PCSK9 PON1
Column: fgene-11-456661.nxml--Gene_symbol
Caption: by selecting SNVs in the transcribed region of each gene (genome coordinates shown in **Table 1**)  Number of variants tested within selected genes following quality control of dataLPLLCATCEPTPON1ABCA1MVKMMABPCSK9

Paper: PMC7661969
